Paper: PMC10184586
Gene lists read by software from the paper's tables and supplementary files (Rummagene). Names were converted to human gene symbols, whatever the organism studied; row order is not kept.

Column: IDRD_30_2179128.nxml--Sample_code
Caption: smaller particle sizes for all the tested concentrations compared to T20, as shown in **Table 2**  Effect of surfactants polysorbate 80 (T80) and 20 (T20) concentration on the particle size and polydispersity of NE (mean ± SD, n = 3)F1F2F3F4F5F6F7F8
Genes (6): F3, F2, ATP5PF, F7, F8, F5
